Gene lists read by software from the paper's tables and supplementary files (Rummagene). Names were converted to human gene symbols, whatever the organism studied; row order is not kept.

Genes (12): HNF4G, ERBB4, EGFR, TRIB2, RASAL2, DCUN1D1, ACKR3, CRKL, AKT2, PDK1, CDC42, MET
Column: IJBMS-22-833.nxml--Unnamed_3
Caption: of cancers. For each miRNA, several functional roles and target genes have been indicated. **Tables 1**  A Summary of some tumor suppressor miRNAs and their target genesc-MetTTF-1KLF-4FN1,ITGB1 and ITGAVTGFβR2CDC42SnailRhoAHIF-1αHNF4GTRIB2CXCR7EGFRVEGF-ANF-κBERK5,MAP3K7PDK1AKT2DCUN1D1RASAL2SOX 11CRKLERBB4

Paper: PMC6760483
